Gene lists read by software from the paper's tables and supplementary files (Rummagene). Names were converted to human gene symbols, whatever the organism studied; row order is not kept.

Genes (864): APOA1 PRDX6 NDUFA13 ACADM MRPS18A AMPD2 TAOK2 SCO1 ACTG1 ST14 ANKRD17 FKBP5 CKAP4 MT2A PDLIM7 COX7A1 FHL1 EXOSC2 C3 ADD1 SRSF1 KARS1 CAPS2 COG4 EIF2B2 HADHB MECP2 PGAM1 APRT PRRC2C IDH1 MORF4L1 HBA1 EFTUD2 RAB8B MTPAP ACTN4 GOT2 CTH HSP90AA1 CAVIN1 DUSP3 MAOA P4HB ABCD3 DES KDM3B ACTG2 SQSTM1 HSPB6 PRTFDC1 LGALS1 TMEM11 EIF2S2 AARS1 RIGI PPM1H APOO TUBA4A ATP5F1A HSPA2 AKAP9 VCP SEC31A ATP5MK CA1 SERPINA1 HADH OSBPL7 COL1A1 MMP14 ACTN2 PCBP1 PFN2 PRDX4 SLC25A6 KRT33B CSNK1E PRKCSH GSR CSTF2 IGL KIF20B SERPING1 AOC1 ATP5MF IGF2R KRT79 ZC3HAV1L TPD52 SRL RPS10 SBDS GPD1L ATP4A CUL5 AKR1B1 USP13 MTCH2 HSPG2 PFKM SLC25A12 PHB2 WASF2 L3MBTL3 NUP93 CA3 PLS3 SERPINA3 ADSS1 HBG2 QPCTL PZP RAB35 TUBB MCCC2 NDUFB9 GAPDH CNP KRT2 ALDH4A1 KRT19 BKGD TPM2 NME1-NME2 LMF2 AGL MYLK4 MYL1 UGT2A1 CKMT2 PRKAR1A ALDH1L2 USP8 ANXA11 OPLAH SEC24C PKM LARP7 LMCD1 KRT9 EIF4A1 GSTP1 GAPVD1 RPP38 LUM LRPPRC FKBP1A NEDD8 ATP2A3 IDH3A PCBP2 PLD3 MAOB CRYAB MYO1C TUBB4B NDUFS6 COPS5 SAMD4B MICU2 LTB4R MACROH2A1 MYL11 KRT1 IRS1 DSP NDUFA11 FH CPT2 PADI2 IGLL5 ACP1 POTEJ DSG2 ANXA1 IMPA2 CNOT1 FNDC3A IDI1 POTEF VDAC3 ATP1A3 LPCAT2 ANXA2 PGM1 GIT1 RAB10 TFRC ACYP2 H2BC12L NDUFC2-KCTD14 ATP5MG DDT VPS18 NDUFS3 DCK PRKAR2B HS2ST1 TCP1 DOCK9 ATP5PD GALE SNRPB2 SLC25A11 PDHA2 MGST3 UBE2O TACO1 ANKRD44 PLEKHF2 GPX1 FABP3 ESD UPF2 PFKP DDX46 PLIN4 UQCRH PRDX1 ANXA7 APOA2 ACOT2 GPI SLC25A4 SYMPK UMPS HNRNPM TXNDC5 MACROD1 BOD1L1 USP7 H1-4 GATD3 SLC25A31 CCDC6 A2M HAGH ATP1A4 ACTBL2 HSPA14 MB RBM14 PFKL KIAA1217 FABP1 ALDH2 TPM4 CS ANKRD52 ATP2A2 CNOT7 PCMT1 XPNPEP3 NEK1 ATP5ME PRDX5 SLC4A7 GLRX KRT6C PDHA1 MYL6 FBP2 INTS8 HNRNPK WASHC2C ATP5PB COQ6 ARF4 GSTO1 FHL2 MCM2 VDAC2 PSMC1 ACAA2 KLC1 GLOD4 ANGEL2 TUBAL3 CAND2 PLEC PIKFYVE SDHA DNAJC7 SUCLG1 ENO1 MRPS6 SGTB EIF4A3 TTLL12 GSTM2 CSTB CDKN2C SERPINA2 UQCRC1 PSMC3 JPT1 NDUFB1 COX6C POTEE HBD ANXA6 CYC1 ACTA1 ALDOA ECH1 POU2F2 ATP5F1C CAPZA1 TUBB8 NDUFA9 EIF3E VAPB HJURP CCT4 APOB UQCRFS1 MYH7 NF1 MOS ATP5F1B NDUFV2 P3H1 PIK3R4 TRAP1 TARS1 PDLIM1 FHL3 ACSF3 ENO2 AHCY PSEN2 AFDN DPYSL4 CCDC50 CYCS VDAC1 AP1B1 AVEN SERPINC1 ASL SLFN5 COQ7 SRR CAMK2A ECI2 SPIRE1 USP14 RPAP3 SND1 ITIH1 ACO2 CLTA NDUFB3 TPI1 GTF3C4 KIF5B PTPRO COX5B AK3 GPT IMMT UGP2 MT-ATP8 CKMT1A PNPLA6 SYNPO2 SMPDL3B VIRMA CAT MRPL43 IMPA1 RAN PDCD6IP FTSJ3 CLYBL CAMK2G CKB CPD BLVRB PARP1 CCT3 CBR1 S100A6 ACAT1 KPNA3 H3-5 UQCRC2 MYH8 ETFA UBE2D3 COX5A NDUFA2 SELENBP1 ARHGEF6 KRT78 EEF1D ROCK2 OXCT1 ITIH2 EIF3C GRHPR MYOF VAPA MYL6B HPR OGDHL IGF2BP2 AKR1C4 RDH13 C4B PSMA6 ALDOC BTK LAMA4 CFB YARS1 RPS2 UTRN ATP5PO EHD1 TCOF1 ORM1 CD36 NIPSNAP2 BICD2 KRT77 PRKACA HSP90AB1 PYGB LMNB1 DLST RBM47 NNT LDHB AIMP2 WDR62 HSPA9 PDHB RPS7 LDB3 CHCHD3 STIP1 UAP1 RANBP2 PARK7 NT5C3A ATP5F1E HDGF OIP5 PHB1 MCUR1 HTATSF1 HSP90B1 TGFBI TNNI1 HINT1 WDR70 AMY2A GDI2 PEBP1 CDH13 SACK1H LBR NDUFS5 RPS15 PABPC4 WDR33 LMO7 PRKAR2A GC HSPA8 RAB3IP ENO3 POLD2 PCBP3 CFL1 NCAPG LRRC20 H2AX SLC25A13 BCKDHA DIAPH1 RPLP0 TMEM200B HP EHMT1 RPL29 SZT2 PSMA1 XPO4 RPS19 ACSL1 COX7C FKBP3 SYNM EGLN1 AK1 CTSD YWHAQ SLC25A3 MACIR IDH2 KRT20 HBZ IFT122 HMGXB4 H4C1 PAK2 RDX RPSA ATP2A1 KHSRP KDM5D KPNB1 STXBP3 KNOP1 ACSM2B NDUFB4 ZCCHC8 PGK1 H2AZ1 UGGT1 PSMB2 HADHA SFN WDHD1 DECR1 ACADVL NAA15 NDUFA5 RABGGTA COX4I1 PEX1 SLC4A1 C5 ARAP1 MYL4 ZBTB21 MYH9 YWHAG RHOQ LAP3 VPS33B LMNB2 SUPT6H MYL3 PLEKHO2 SEC16A CYB5R1 PDLIM5 RUVBL1 TUBA8 DCXR CALB2 CPNE1 KIF1A APOE TNIK CLEC11A NUDT2 RAI14 RIC8B EMILIN1 ACTN1 FNBP1L COX6B1 PHGDH ENAH TFG SSBP1 CSE1L PPIA PFAS ZRANB2 D2HGDH DBI ATP5MGL SERPINB6 RPS6 C1orf52 NDUFB10 WDR1 ALDH5A1 C19orf33 PPP1CC RNF213 EIF4A2 AKAP12 QDPR HSPA1A PPP1R13L NBAS CFL2 AAMDC CYB5R3 EMD SSB TF UBC FNBP1 UBA1 TAB2 LIG1 UQCRB PGAM2 LAMB2 VCL TXNL1 CCAR2 KRT10 SLC25A5 ITPR3 TUFM LAMB1 GYG1 ALB NCF4 PRDX2 RPS4X PAFAH1B3 PSTPIP2 EEF1G CENPF SCCPDH ETFB MYH6 TBCB LTF GYS1 TACC1 LDHA GPKOW MSH2 KRT18 RIC8A EHD2 EIF5A2 NDUFA10 DPYSL3 PKLR PSMA3 GCN1 PAFAH1B2 CISD1 TREX1 UTS2 THOC6 EEF1A2 PGD SUPT16H EFEMP1 SNRNP70 NDUFS2 MYCBP2 RAB7A HUWE1 NT5E SDHB TRIM21 GOT1 CMBL SNU13 RSF1 SRBD1 CSNK1G1 PPIC HBB SUCLA2 CRAT ECI1 EIF5AL1 BIN1 OLA1 AK5 TUBA3E PPFIBP1 ADSS2 SF3B3 NPEPPS SNW1 PGAM4 GLO1 ACADS DYNC1H1 HSPE1 CUTA EEF2 UGT2B17 RNF20 AKR1C2 UQCR10 GTPBP4 PRP4K MRPS11 GSN S100A4 CES1 TSC2 PHPT1 IARS1 TSN DOCK5 SOD2 ATP5PF FARSB SRP68 PYGM DCN P3H2 DLAT PDLIM4 XRN2 IFT81 STXBP2 TRIM65 LAMC1 NDUFS1 TUBA1C NDUFB11 PSMB6 DYSF HSPB1 MYH10 MDH2 COL12A1 FLNC MIF APEH NDUFV1 MRTO4 HSPA1L PFKFB4 MYLK RALBP1 CUL7 RPL6 SLC25A1 TPR STT3B GPD1 SRSF6 POTEI HPF1 BAG1 GSTM5 EPB41L2 ANK2 AP2A1 CAP2 MVP HSPA6 RRBP1 FCGBP CLTCL1 UGT2B15 CORO6 PRPS1L1 CKM LDHC TPM1 SMCHD1 GYS2 MYH2 CNOT12 MT-CO2 SRRT HIVEP1 NRAS RPL4 LONP2 RPUSD4 TENT4B HSDL2 TRMT6 OGDH LMNA NUP133 TPM3 RNH1 MARK2 MDH1 H1-0 UBE2NL TGFB1 ATIC RAB32 CORO1B POLR1A LANCL1 UBR5 SENP3 ATP1B1 ALDOB PRDX3 EEF1B2 PSMD7 TBC1D23 ATP5F1D PRPF40A PGM2 NDUFA7 YWHAE BCL2L13 PLRG1 HPX FLNB NCOA3 TWF2 PDLIM3 KDM1A ECHS1 ANPEP NDUFS8 VIM RAB1B HIP1R YWHAZ HSF1 ETFDH B3GNT2 PADI4 RBFOX2 CA2 SOD1 PIK3R1 NIPSNAP1 COQ9 ASS1 PACSIN3 DIAPH3 COQ8A ACSL6 TRMT1 AKR1A1 CD59 MCTS1 PFN1 ADSL HLCS TUBB6 ANXA5 PGK2 KRT8 FAM47E-STBD1 HSPD1 GAPDHS HSPA5 FGB COXFA4 TLN1 DDX31 DLD LDHAL6A TNNC1 ULK1 HIBADH HK1 RIPK1 NDUFA6 RPL17 MAP4 CAPZA2 DMAC2
Column: mmc5.xlsx-Table_S4_SkM_proteomics-Unnamed_1
Caption: 881 proteins, 43 of which were significantly different between co-twins (nominal p < 0.05; **Table S4**)  Table S4. Differential protein analysis in skeletal muscle between co-twins, related to Figures 4 and 6Differential protein analysis in skeletal muscle that associated with heavier compared with leaner co-twin within each sample (n = 48 twin pairs). We adjusted the regression model for the sex, age group and diabetes status of individuals. To ensure pairwise comparisons between the twins, we used family ID as an identifier. Nominal p < 0.05 was considered statistically significant

Paper: PMC8080113
